Source: Rummagene, which extracts columns of genes from supplementary tables. Genes are given as human symbols even where the study used another organism, and not in the table's order.

Genes (10): BRCA1, WT1, TP53, HR, SF3B1, BRCA2, KMT2C, PTEN, GATA3, ESR1
Column: cancers-14-04648.nxml--Unnamed_0
Caption: from Agilent to capture the DNA fragments of HR and 10 other BC-related genes (**Table 1**)  Mutation frequency of the genes included in the targeted deep-sequencing panel among BC subtypes (based on receptor expression status) and 5 BC cell lines. Probes were designed to capture the exons of each of the genes for sequencingTotalHRTP53BRCA2KMT2CGATA3BRCA1ESR1PTENSF3B1WT1

Paper: PMC9564370
